Paper: PMC7302132
Source: Rummagene, which extracts columns of genes from supplementary tables. Genes are given as human symbols even where the study used another organism, and not in the table's order.

Column: 13045_2020_912_MOESM1_ESM.xlsx-20190120_kinase_enrich_modPepti-Gene_Names
Caption: dasatinib on JNK activation in a BCR-ABL+ B-ALL mouse model generated by transplantation of BCR-ABLP**1**  Additional file 1: Table S1. JNK kinase activity
Genes (135): CHEK2 PRP4K PACSIN2 ILKAP DCK AURKA MARCKS PAK2 MAP2K3 RPS6KA4 PHKG2 NMRK1 SRPK1 CKS1B PRKCB NUCKS1 ZAP70 PASK CHEK1 PKM NEK3 PIK3CD STK24 PAPSS1 NEK9 PRPS1 MAP4K2 AKAP12 PRKDC ATM STK4 AK1 WNK2 PEAK1 LYN GRK2 MLKL FN3KRP PMVK CMPK1 FES MAP3K11 ULK3 STK10 RPS6KC1 PIK3CG CDK5 CAMK4 PCK2 AKAP9 PIP4K2C SLK CDKN2C ROCK1 TLK2 EIF2AK2 MAP2K1 ATR SGK3 TAOK2 MASTL IRAK4 FER ILK TP53RK NME2 CSK EEF2K PFKL SYK PIK3R1 CAMK2G MAPK14 VRK1 MAP3K4 TAOK3 FAM20B PRKCI MARK2 SMG1 PI4KB MNAT1 PGK1 PRKD2 LATS1 MAST3 PLK1 CAMK1D RPS6KA3 GSK3B MAP4K1 RPS6KA1 PTK2B STRADA CSNK2A2 GRK3 BTK ALDH18A1 DTYMK NADK2 STK11 PKN1 CDK14 TESK1 STRAP RFK AKT1 AK2 RPS6KB1 NEK4 PTK2 PDXK STK39 STK38L CDK13 MAP2K4 STK3 CDK6 MAP2K6 NME1 MAP4K3 CDK1 CDK2 STK38 MAP4K5 RBKS AKAP8L TK1 MAP3K2 OXSR1 GSK3A BRAF TLK1 NEK7 CAMK2D
